Paper: PMC13546893
Gene lists read by software from the paper's tables and supplementary files (Rummagene). Names were converted to human gene symbols, whatever the organism studied; row order is not kept.

Column: mmc3.xlsx-ZFGvsCK-volcano_plot-Gene_name
Genes (1426): ABCB8, H2BC5, NDUFA10, ARPC2, MCCC2, ADH1C, DICER1, ACAA1, SLC25A4, DTX3L, HDLBP, RPS6KA1, HINT2, ERLIN1, SARDH, RGN, FAM107B, LMCD1, ARNT2, EIF4B, ARG1, SLC25A13, BCKDHA, PAXX, GCHFR, ACY1, HSD17B8, EIF5B, PPIF, TOM1, LMNB2, UBE2E1, DSP, ACADM, RPL23A, ENTPD5, CSK, UQCRC1, PFKM, HOGA1, DECR1, ABLIM3, CYCS, PCYT1A, H2AC6, GLOD4, HSPB1, ATP5PF, ST13, PMM2, LCP1, HDDC3, SRP14, CALM1, EIF3K, PPWD1, RCN1, CCT2, MBD2, EIF2S3, ALDOA, GRPEL1, BGN, NAMPT, SNUPN, ABCF1, LACTB2, VCP, PHC2, TOM1L1, PSMC2, ATP5F1A, RPL31, RCOR1, H2AC20, TJP2, CYP27A1, PPP1R2, EFHD2, VPS35L, RDH16, PAICS, STARD10, TWF1, DERA, CA2, FARSA, RECQL, SULT1A1, ERP29, PSAT1, SERBP1, CUL5, CBX3, ANXA6, H2AC18, RTN3, S100A11, GYS2, SERPINB1, VDAC1, GLUD1, RPS11, RPL28, FKBP1A, ERLIN2, DCTN6, PCYOX1, GDI2, PTBP1, ATXN2L, RRBP1, HSPA9, APOOL, FABP1, TXNRD2, EIF2S1, ACSL5, CCT6A, EEF1E1, ECHDC2, ECI2, RAB1A, STAM, GSTA1, H2BC14, CHD4, HSPA4, CISD1, CARS2, HMOX2, KIF16B, PPA2, GMFG, AK1, SPTBN1, MYL12B, CYP4A11, LDHD, UBXN4, EEF1D, TSN, API5, SNX17, GALK1, VPS25, PSMA3, BKGD, MPDZ, TXN, AKR1B10, RPS9, SNX2, ZMPSTE24, BCO2, NUDCD3, NAP1L4, PCCB, MAP3K5, ETFA, GSR, ATP5F1E, SH3KBP1, SIRT6, PHACTR4, ANP32A, EIF2B2, ARHGAP5, GPHN, BIN1, COX5B, DHTKD1, EEA1, MYH9, RPL12, TAOK3, SDHB, HNRNPF, CAPZA2, MTA2, SORBS1, PFKP, XPO7, GLYAT, CNOT12, NDUFS1, HAAO, TMT1A, SSB, VIM, FAHD2B, IK, NUDT21, GON7, CALM2, NCOR1, NPM1, PQBP1, RCC2, PACSIN2, IQGAP1, CANX, MT1B, SYAP1, ATP5MF, MLEC, CRYL1, SEC23A, BHMT2, CYP4F2, SARS1, SPAG9, PAFAH1B1, AIMP1, YBX1, SAR1A, BDH2, GCDH, SH2D4A, STOML2, SPRYD4, DDX46, BLVRB, GSTO1, CCDC22, PMPCA, H2AC12, ECH1, POR, DFFA, ARPC5, PSIP1, RPS3A, EHD3, RBP5, NSF, CLTB, RTRAF, STIM1, H2BC3, NSUN2, S100A10, ABCE1, UFL1, HDGF, ANXA4, ATP2A2, IMPDH2, RPSA, ALDH7A1, GDA, MSMO1, CSRP1, PARP1, H2AC4, TST, RPL4, SCAF11, PRDM2, ISOC1, SLC25A15, ATF1, ANP32E, PABPN1, H2AC7, PRPH, STAT3, ACOX1, HSD17B11, SBDS, PRPS1, RIDA, SHTN1, THOP1, CHDH, AKR7A3, TMSB4X, CLTC, SUCLG1, ACOT9, CALM3, VPS36, HSP90AB1, CISD3, GLRX, ACADL, THYN1, RPL23, EIF5A, TXNDC17, U2AF2, BDH1, SPR, KRT18, BAG2, P4HB, SEPTIN7, PML, ARFIP1, CDKN2AIP, PSMB3, ALDH1L1, GSPT1, LMNA, SQOR, ACSM3, RBP7, PDXK, ATP5IF1, DHRS2, CFL1, SYVN1, ACADVL, UBE2N, CCT7, ADSS1, YWHAE, CAP1, ILF2, TTPA, FHL1, MAGOHB, TRIR, MATR3, CBR4, RANBP2, MACROH2A1, DDX39B, XRCC5, PSMB1, UQCRH, INTS15, PCBD1, UGT2B4, SLC25A6, TOMM70, AKR7A2, PSMB7, KMT2E, GSTA2, HACD2, GCLM, EIF4G1, NNMT, RAC1, PSMB2, CORO1B, PLEKHA5, EIF3G, FAM50A, CYP1A2, NMNAT1, CISD2, EIF3CL, KMT2D, HIBADH, DBI, FKBP2, PRDX6, AK4, LIMD1, ERO1A, SLC25A18, MPC1, GMFB, AKR1C4, VASP, ADH4, UBA6, HMOX1, PKN2, NUP50, KRT1, CAPZA1, CAPZB, PPP1R2B, CLTA, PSME2, AP2M1, ATOX1, NUDT5, FITM2, PRDX3, RPS21, GATM, EEF2K, SEPTIN9, HNRNPUL2, MCEE, TBL2, H1-4, CRYZ, PTPN11, PHYKPL, SUB1, ACSM1, DYNC1I2, PRDX2, FMO3, RDX, EMD, DPYD, ADH6, LAD1, SEC14L2, SLC25A3, PTGES2, PRPSAP1, PRDX1, NHLRC2, IMMT, IPO7, RPL19, DNAJA1, SUOX, AGL, ACTG1, DMAC2L, FLNA, MYL12A, PPP2R2A, ARPC3, NEDD8, GGCX, PHB2, FARSB, COPG1, UGT1A1, ARL6IP5, RBM25, NARS1, NCDN, PDIA5, H4C1, TMED10, YBX3, NIPSNAP1, PABPN1L, PSMA7, CTSB, HSPA8, PDZK1, RPL7A, TMPO, SDHA, ALDH9A1, ATP5PD, AP1G1, UGT2B15, CNOT3, RPL10, MVK, PMVK, COL6A3, RPL26, SF1, GNG12, CYB5A, UQCRB, PURA, HNRNPU, GSS, PTMS, WDR44, DDAH2, CMTR1, HSD11B1, SURF4, HDAC6, SNX1, AGFG1, FNBP4, STX18, RPS5, MT2A, CCS, RPS19, PGM3, HNRNPA2B1, EEF2, NOP56, NCK1, PFN1, TRIM25, HP, EEF1G, FBP1, CS, EIF3A, RBM17, ALG5, SAFB, TSSC4, ZNF148, CYB5R3, PLEK, LANCL1, HGD, LARP4, H2AC11, FGA, SNF8, CAND1, TUBA1B, EIF4A3, ZBTB16, RPS7, SRPRB, DNAJB9, KRT10, SETD5, CHCHD6, ARHGEF10L, WDR1, PNP, NFIC, ITGB1, DDOST, HCFC1, RPS10, PRMT1, FBL, PNPT1, ZFR, ATG3, EHHADH, RPL29, MRPL12, FAH, PLIN4, RPL9, PPP1R12A, SOD1, VAPA, HAGH, PYGL, PGM2, PPP1CB, AKR1C1, HACD3, WRNIP1, DR1, DHX16, YWHAZ, TXNDC5, GCAT, AP2A2, MYLK, STAT2, RPS12, HADHB, BCKDHB, TKFC, AFG3L2, MIF, CASP7, SUN5, AFDN, DYNC1LI1, SLC35D1, PGD, HSPE1, IDH1, HDAC7, HPD, UPF1, PDAP1, CNOT6L, TFAM, TUFM, PFKL, MOGS, KHSRP, CLYBL, FGG, CTAGE8, MYH11, CZIB, CFL2, AGFG2, EPB41L1, MGST1, ILF3, RPL13, PTGR2, TGM2, BCAP31, CTAGE15, CTSD, MDH1, ENSA, SERPINA1, CBR1, TARS1, PCCA, AKAP9, PANK4, CALD1, CTTN, CLINT1, NAA15, RALY, HM13, EIF4G2, ARPC1B, CSTB, NASP, NIPSNAP3A, COX4I1, HCLS1, EEF1B2, CYP2C9, SPTAN1, MPST, REPS1, RTN4IP1, FIP1L1, UQCRC2, STAT6, PSMD12, MT1F, OCIAD1, TTN, COPS4, DLAT, RNMT, MSRB2, PPIA, PDLIM5, GMPR2, DARS1, ADH1B, ATP1A1, SNRPA1, PSMC1, LMAN1, RDH11, CPT1A, VWA8, RNF113A, RPS27A, EHD2, SEC31A, CPSF1, YJU2B, CRAT, RPS13, PHACTR2, GCLC, AMACR, TOR1AIP2, ARNT, UNC45A, VDAC3, NME2, DNM2, TES, LRCH3, EPHX1, HARS1, EDF1, EPHX2, TMEM256, PSME1, ATAD3A, AGXT, FLNB, FTCD, CPS1, AHNAK, SSBP1, ACOX2, PRCC, HSP90B1, PGK1, BCKDK, ITSN1, TFG, IPO11, FES, ARF6, GAPDH, HDAC1, TRAP1, YLPM1, SH3GL1, RAN, ASMTL, TPMT, PSMD1, WDR33, FAHD1, CYP2E1, AK2, PRKACA, TPT1, GOT1, MAT1A, C2orf42, USP5, RO60, PCMT1, AKR1C3, PCNP, BTF3L4, SF3B1, FRMPD1, MAGOH, NUCKS1, GSTK1, UGT2B10, CLMN, DKC1, DHRS4, ACOT13, RTN4, ETFDH, IDH3A, PPCS, SYMPK, CNDP2, CSDE1, NIT2, FDXR, ENO3, XPO5, PHB1, PGM1, S100A9, EPB41L2, GLRX3, PRXL2A, EIF3L, DNAJB1, GSDMD, TPI1, HSPD1, ALDOC, RREB1, ETHE1, PDLIM1, NFIB, HSD17B13, HADHA, ABCD3, EPS8L2, TRA2B, HMBS, ALDOB, TPR, SLC27A3, NDUFA5, ARCN1, WDR77, PPIB, GALM, MMUT, MMAB, RPL22, TPP1, THUMPD1, TALDO1, DMGDH, CTAGE9, DRG2, LAP3, GRHPR, STMN1, DHX15, CBS, NACA, NDUFA9, DHCR7, SNCA, STBD1, PPL, IVD, RPL34, SMG6, PSAP, ACSL1, RPL11, HSP90AA1, CYP2C8, H1-10, DPYS, ALYREF, HADH, RPL10A, ARRB1, ALDH1A1, DDT, GATD3, LMNB1, VPS13C, HBS1L, CC2D1A, ADISSP, PC, LPP, AADAC, HINT1, SLC25A11, VPS35, FAHD2A, PDIA4, ARHGAP12, ADK, MIA2, IRF2BP1, UBA52, ANO10, VPS33B, LUM, MAP3K6, NADK2, EIF3J, KYNU, ODR4, BCAT2, PECR, PSMA8, BCLAF1, H2AC14, GPI, DDX3X, NAPRT, GLDC, PPAT, HMGB3, NFATC2, HDGFL2, LRRC59, PSMD4, EIF2S2, CYP2A6, DDX52, VPS13A, ESYT1, APBB1IP, PTPA, HSPA1A, EIF4A1, CTNND1, SAE1, RPL5, DLG1, BAAT, AHSA1, HAL, PCBP1, ADH5, LARS1, SULT2A1, PLEC, HNRNPC, S100A6, H2BC17, MTARC2, PRMT8, ADIRF, RPL17, AADAT, TXNL4A, ACLY, GSPT2, PYGB, ARPC4, GFPT1, H1-0, ATP5F1B, FDPS, LRPPRC, JMJD1C, CPPED1, ALDH5A1, SELENBP1, PARK7, H2AC25, OLA1, NARS2, CHMP1B, PAK2, RPL24, ESD, AUH, IARS1, ARPC5L, LONP1, RPL18, NUCLEOLIN, ARL3, PRKDC, DCTN2, H2BC13, CHMP2B, ASL, DBT, KIF5B, ALDH6A1, ATP5PB, YARS1, PHF5A, PPA1, ACADS, KPNA3, SDCBP2, TFIP11, GAMT, KDM3B, CACNA1A, OGDH, PKM, IQGAP2, ASS1, KIF1C, MLXIPL, QPRT, GAS2, ALDH16A1, DNAJC13, MCRIP2, SORBS2, PTRHD1, TCOF1, SNTB1, KIF13B, PCTP, CCDC124, ATP5MG, TAGLN2, BRCC3, EZR, MTDH, MT1H, FKBP5, ADH1A, RPL18A, SNRPB2, EGLN1, MT-ATP8, NCOR2, PALM3, CORO1C, USP7, PSMD8, ANXA5, STAT1, SHMT2, TLN1, SAT2, KPNA6, AKAP1, TBCA, ADI1, MAOB, PGRMC1, LACTB, SFXN2, ARL6IP4, BPNT1, DNM1L, PHGDH, HNRNPDL, SNX6, SHMT1, ACTR3, PSMA5, ATP5PO, CCDC9, SCLY, VIL1, PIPOX, FECH, ERF, MAPRE3, DLD, FBP2, HYOU1, ACTN1, CPT2, PHKB, MSRA, PGAM1, SARS2, TAGLN, REEP5, SNX9, SUCLG2, RAB13, WDR81, RANBP1, BZW1, S100A4, KPNA4, CTAGE4, NDUFA2, ALAD, SLC25A10, ME1, FTL, RPS8, RPL30, DHX9, BHMT, SLC25A20, CNP, ALDH4A1, MAP4, HNRNPL, PRPS2, PSMD9, EEF1A1, CTAGE6, PCYT2, NAGK, DBNL, CHD1L, CFDP1, TKT, GPT, THRAP3, GNMT, MCCC1, HSD17B6, ACTN4, CSNK2A2, MANF, HTT, CTNNA1, APEX1, SORBS3, UBE2V1, PHYH, HSPA1B, PON3, GGCT, IRF9, IARS2, TCP1, KPNA1, IBA57, RPS6, NANS, ECHDC3, ACSF3, UGT2B7, PUF60, EIF5A2, HMGB1, HNRNPR, EIF3C, KHK, RPL8, UBE2K, H2AJ, PKLR, MAP3K15, HSPA5, HBB, PLS3, ACAT2, GLYATL1, CCNK, GOT2, PPP1CA, USP10, RNF114, SKP1, LRTM3, COPB2, DDAH1, ACADSB, NDUFB6, FUBP1, SARNP, AP3D1, RPS2, EIF4H, HNRNPM, CAPNS1, MLKL, SMC3, XRCC6, GBE1, CHMP4B, GSTT2, BTF3, HACL2, PSMA1, PALM2AKAP2, RPN1, UQCRHL, HNRNPK, GNE, PRKCSH, BPHL, PACS1, PRKAR2A, ALDH3A2, KHDRBS1, RPL6, ALB, A1CF, PLPBP, RPP38, RAPH1, PLIN3, RPS3, H2AX, LASP1, FMC1, DCXR, GCN1, GK, CMBL, IFI16, MAPK7, HMGCS2, VAPB, RPS14, ME2, DIAPH1, SOD2, NONO, COG6, NUDC, GTF2I, ARFGAP1, PCBP2, QDPR, USP47, PSMD14, FH, ACO1, GNPNAT1, SLC27A2, RPL27A, RPLP2, ARHGDIB, PRKACB, FTH1, PEBP1, UGDH, PRKAA1, MAOA, MTTP, CYB5R1, MAVS, UGP2, TPM4, PRAF2, ACSM2B, UBE2I, STIP1, PUS1, AK3, DLST, PSMD3, SND1, MTA1, ANXA2, HSDL2, FAM162A, AMT, PSMA4, NAGS, PRDX5, FKBP3, ACIN1, PSMD10, ACO2, LRRFIP1, NFIA, AKR1D1, EIF3B, MTHFS, NHERF1, PAH, PABPC1, SEPSECS, MDH2, CASP3, DCPS, ACSS3, PIK3AP1, WASHC2A, MACROD1, ACAT1, CNN3, LDHA, HNRNPA1, ACSF2, DDX42, GPD1, CCT5, MAPRE1, WBP11, ECI1, HSD17B12, SLC25A1, RMND1, FARP1, UGT1A9, MYH10, CYC1, NLRX1, NDUFB3, EHD4, ARHGDIA, CAST, PIP4K2A, GK3, CCT4, PGRMC2, GLO1, GIMAP4, FKBP4, DENR, LIMS1, GBP1, APRT, CASP6, KAT7, STT3B, TMEM205, ACACB, ASGR1, MLYCD, RPS17, SS18L1, AOX1, PHYHD1, NTPCR, DNAJA2, NLN, CARHSP1, PDIA6, PHRF1, ECHS1, EIF5, EIF2A, RPL36, TACO1, EBP, HGS, SNCB, H2BC4, PBLD, EIF2S3B, RBP1, AKR1A1, VARS1, EIF3D, PIP4K2C, CHMP4A, SNRNP40, CAMK2D, HIBCH, HMGCL, CRIP2, GLG1, NUP133, RHOC, RPL3, TMLHE, PGLS, FCHO2, RPSA2, HNRNPD, COL6A2, HNRNPA0, XRCC1, SCP2, EEFSEC, TMEM53, COL1A2, NAXE, RBKS, OSGEPL1, COQ9, TRIM28, PRRC1, ETFB, HAO1, ALDH1B1, UPB1, FLYWCH2, ZYX, HSPH1, HBA1, SEC61B, RPS4X, ATP5MJ, ALDH8A1, SFPQ, PPP2R5D, DNAJC12, FAM120A, RPL7, SH3BGRL3, PCK2, DMTN, SMN1, SAR1B, SF3A1, CAT, PTGR1, VTA1, NNT, RPAIN, PSMA2, CALR, MON2, SPCS2, REEP6, AHCY, RPS6KA3, GOLGA4, VCL, NSFL1C, GARS1, SLC25A5, PCK1, COL1A1, OTC, COTL1, TF, MTHFD1, UGT1A6, MSN, AGMAT, ACAD11, ACTB, MARS1, PIK3R4, ABAT, H3-3A, AIFM1, RPL27, DHCR24, EPRS1, SNW1, SULT1B1, TECR, RPS20, COPS3, HSD17B4, DIAPH2, UBE2L3, SUCLA2, H1-3, MAP2K4, CHMP2A, YWHAB, H1-2, CCT8, MECP2, GLYCTK, LZTFL1, EML3, SSR3, GSTM1, ENAH, DPYSL2, DSTN, DDX1, ACTR2, FIS1, CTH, PSMA6, ACOT1, ARPIN, UBE2V2, AIP, NRBP2, CREB1, SNRPG, CYP2F1, ZRANB2, ALDH2, COMT, RPA1, CCT3, HSD17B10, AP1B1, UTRN, CPOX, ACAA2, ATP5F1C, FAM185A, PNPO, PTGES3, SNAP29, TIMM44, EXOC4, YWHAG, COPA, GSTZ1, IDH2, FNDC3A, AASS, CMPK1, EML4, SEC23IP, PDIA3, GSK3B, GSE1, GSTT2B, CIAPIN1, KRT8, ENO1, CES1, SORD, RPS25, NPEPPS, HNMT, JPT1, TBCB, DDX17, RPL14, RPN2, CTNNA2, FASN, UAP1, ECHDC1
